Paper: PMC3836776 (part 4 of 16)
Source: Rummagene, which extracts columns of genes from supplementary tables. Genes are given as human symbols even where the study used another organism, and not in the table's order.

Column: pone.0079886.s007.xlsx-Upregulated_miRNAs-Unnamed_76
Caption: **Data S7**  List of predicted targets of differentially regulated miRNAs using miRecords and Targetscan software. (XLSX)  Click here for additional data file
Genes (69): ANK1, ATL2, BAZ2A, C3orf70, CERCAM, CHTOP, CNTNAP2, COIL, CREBRF, DCHS1, DGKG, DPP10, E2F3, EMID1, FRMD4A, GGA3, GGT7, GPRASP3, HIPK1, IDH1, IRF2, ITPR1, KIF5A, KLF2, KMT5B, LDB3, LDLRAD4, LHX6, LRIG1, LRP4, MAP3K10, MEMO1, MITF, NALCN, NAP1L5, NR4A3, PAIP2, PCDHA6, PCDHAC1, PKIA, PLPP3, RAB7A, RADX, RAPGEF2, RARA, RELN, RTN1, SEC62, SH3BGRL2, SLC35A4, SLC7A6, SNAP25, SP6, ST7L, SYBU, SYT1, TFAP2B, TLL1, TMCC3, TRIM3, TUBG1, UBE2D1, USP47, VTI1A, ZFAND3, ZFPM2, ZNF592, ZNF644, ZNF764

Column: pone.0079886.s007.xlsx-Upregulated_miRNAs-Unnamed_77
Caption: **Data S7**  List of predicted targets of differentially regulated miRNAs using miRecords and Targetscan software. (XLSX)  Click here for additional data file
Genes (69): ADAMTS14, ALDH5A1, ANKHD1, ANKRD28, ARC, BNIP3L, CABP7, CALM1, CASR, CDC40, COL14A1, COL4A1, CTDSPL2, CYP46A1, DMAC1, DPP10, EIF1, FLOT2, FRAT1, FZD1, GDF6, GJC1, GK5, GLRA2, GOSR1, GPR146, HMGA1, IRF2BP1, JUN, KIF5A, LPP, NEBL, NR4A3, NTF3, NTNG1, PAFAH1B1, PAWR, PCDHA7, PCDHAC2, PHF20L1, PROSER1, RAB22A, RAB40C, RBFOX2, RBM14, RHBDF1, S1PR1, SACM1L, SBF2, SF1, SHCBP1, SHROOM2, SLC44A2, SMARCA1, SRSF1, SSR1, STC1, STK38, SUMO1, TFAP2C, TGOLN2, TMEM129, TNRC6B, TRIB2, UBQLN2, USP25, WFIKKN2, ZC2HC1C, ZNF365

Column: pone.0079886.s007.xlsx-Upregulated_miRNAs-Unnamed_78
Caption: **Data S7**  List of predicted targets of differentially regulated miRNAs using miRecords and Targetscan software. (XLSX)  Click here for additional data file
Genes (71): ABHD2, AFF2, ANKRD52, AP1G1, ATL3, ATRN, CAMK2N1, CCK, CDC14B, CDC6, CDV3, CHST3, CLASP1, COL15A1, CPEB4, CRK, FIGN, FOXM1, FRMD4A, FSTL5, GABBR2, GGA3, GLUD1, GNPNAT1, HAS2, HIVEP2, HOXC6, ID4, INSIG1, KDM4B, KLF12, KLHL7, LPP, MEGF9, MITF, MLEC, MYSM1, NIN, NLK, NOMO3, NR2C2, OSR1, PAK4, PCDHA1, PCDHA8, PDPK1, PHF8, PTEN, RC3H1, RELN, RIC8B, RNF11, SATB2, SCP2, SLC52A3, SULF1, TFAP2A, TLNRD1, TM9SF3, TNNI1, TRIOBP, TRPS1, TXNDC15, U2SURP, UBE2R2, USP31, USP37, VAMP2, YTHDF3, ZNF292, ZNF407

Column: pone.0079886.s007.xlsx-Upregulated_miRNAs-Unnamed_79
Caption: **Data S7**  List of predicted targets of differentially regulated miRNAs using miRecords and Targetscan software. (XLSX)  Click here for additional data file
Genes (66): ABCA1, ADRA2C, ARHGEF17, ARK2C, ARL4A, BDKRB2, CDC45, CLCN5, COL14A1, COL19A1, CPSF6, CREBBP, CTDSPL2, CYFIP2, ESR1, EXT1, FUT1, FZD4, GABRG2, GALNT13, GAPVD1, GCLC, GLIS2, GNS, HBP1, IGF2, ITGA5, JPH4, KHNYN, KLF12, KPNB1, LRRC4, MANEA, MAT2B, MCL1, MMP16, MSL2, MYBL1, MYO1C, NFAT5, ONECUT1, OXR1, PCDHAC1, PFN2, PHOX2B, PITPNA, PLEKHH1, PRR16, RANBP10, RAPGEF4, RNF11, RNF138, SDCBP, SDK2, SEMA4F, SETD3, SRSF1, SSH2, SYNC, SYNJ1, TGIF2, TIAL1, TSHZ1, TSR1, TULP1, ZFAND5

Column: pone.0079886.s007.xlsx-Upregulated_miRNAs-Unnamed_80
Caption: **Data S7**  List of predicted targets of differentially regulated miRNAs using miRecords and Targetscan software. (XLSX)  Click here for additional data file
Genes (67): ACOX1, AGO1, ALCAM, ARID1B, BAHD1, BCL2L11, BIRC6, CASZ1, CD200, CNIH1, COL1A1, CREB5, CRY2, DYRK1A, EPC2, FXR1, GALNT7, GANAB, GPATCH8, GRIA3, HLF, HOXC4, IRF2BP1, ITGAV, KCNA1, KCNC2, KLHL8, MINK1, MPZ, MPZL1, NAIF1, NT5DC3, PACS1, PAPOLG, PBX3, PCDHAC2, PEX5L, PIP5K1A, PLA2G15, PODN, POLR2B, PRKACB, PRKG1, PTGER4, RCHY1, ROBO1, SACS, SALL1, SH2D2A, SHC4, SLC2A1, SMG1, SMIM12, SMOC2, SSX2IP, STK38, SYAP1, TBPL1, TM9SF3, TRIB2, TSHZ3, UBN1, UHMK1, ZBTB10, ZDHHC18, ZIC3, ZRANB2

Column: pone.0079886.s007.xlsx-Upregulated_miRNAs-Unnamed_81
Caption: **Data S7**  List of predicted targets of differentially regulated miRNAs using miRecords and Targetscan software. (XLSX)  Click here for additional data file
Genes (66): ACVR1, ACVRL1, ADAMTS18, ANKFY1, ANKRD50, ANKS1B, APPBP2, ATP2B4, CBFB, CCN2, CD4, CNOT8, CPOX, CREB3L2, CRIM1, CRY2, CSF1R, CTSS, DTX4, EFHD2, ELK3, EP300, FBXL5, FHIP2B, GDPD5, GIGYF1, GIGYF2, GLUD1, GPAM, GPC6, GRIK3, HIC2, HMGB3, IARS1, IGFBP5, ITPR1, KCNK3, KDM5C, KIF23, KLF6, MAPK1IP1L, MCU, NSD3, NUAK2, PCMT1, PPFIA1, PPP2R2C, PPP6R2, RALGAPB, RALGPS1, SLC24A3, SLITRK6, SMURF2, SOX11, SPOPL, TET3, TMEM132D, TMEM255A, TNPO1, TRPV6, UHMK1, WDR37, WDTC1, YWHAB, ZHX3, ZNF512B

Column: pone.0079886.s007.xlsx-Upregulated_miRNAs-Unnamed_82
Caption: **Data S7**  List of predicted targets of differentially regulated miRNAs using miRecords and Targetscan software. (XLSX)  Click here for additional data file
Genes (66): ACVR2B, AGO1, AMOTL2, ASF1A, B3GALT1, BCL3, CD59, CLDN12, CNIH2, CNOT7, COL24A1, CPEB4, CSF3, CTDSPL2, CYRIB, ELAPOR1, ERG, FASTKD3, FBXO41, FHIP2B, GGNBP2, GLUD2, GTPBP2, HDAC4, IGF1R, IGFBP5, INPP5A, INTS2, INTS6, JOSD1, KCNA1, KNG1, LDLRAD4, NANOS1, NCOR2, OGT, PCDHA9, PDZD2, PPP3CB, PPP3R1, PRDM2, PRDM4, PRRC1, QTMAN, RALGAPB, RTF1, RTKN2, SHF, SLC26A9, SLC30A8, SMARCC1, SNCB, SNX27, STAC, TAFA5, TFAP2A, TGFA, TMED9, TNFAIP3, TOGARAM1, TRAF3, TSHZ3, VPS4A, WNT4, YES1, ZNF652

Column: pone.0079886.s007.xlsx-Upregulated_miRNAs-Unnamed_83
Caption: **Data S7**  List of predicted targets of differentially regulated miRNAs using miRecords and Targetscan software. (XLSX)  Click here for additional data file
Genes (65): ACTR8, ADCY2, AKT3, AMPD3, APLP2, ARCN1, ATAD2, BAAT, BMF, CAMK2N2, COL3A1, CSNK1A1, DGKG, DNAJB12, DTX3L, ELOVL5, ERBIN, GNS, GOLGA3, GPR137, HDAC8, HERC2, HIC2, HMGN1, IRF1, KCNIP2, KCTD17, KPNA1, LAMP1, LMOD3, LTN1, MAN1A2, MAP3K8, MRPL49, MTDH, NFAT5, NOVA1, NPTXR, PAQR8, PC, PCDHAC2, PDE3A, PDIA6, PLEKHH1, PLK3, PPTC7, PRDM10, PTGER3, PTGR3, RAPGEFL1, SEMA4C, SFXN5, SLC11A2, SMARCA1, SUDS3, TEF, TMED5, USP34, VANGL1, WBP2, WDR1, YPEL5, ZBTB4, ZEB1, ZIC3

Column: pone.0079886.s007.xlsx-Upregulated_miRNAs-Unnamed_84
Caption: **Data S7**  List of predicted targets of differentially regulated miRNAs using miRecords and Targetscan software. (XLSX)  Click here for additional data file
Genes (64): ADM, AGFG1, AMZ1, ANTXR2, ARHGAP35, BCLAF1, BMF, CMPK1, COL4A2, CPEB4, CTNND1, CYTH4, DCC, EMP1, EPC2, FIGNL2, GPATCH8, HAPSTR1, HIC2, HIRA, HNRNPF, HOXA1, IKZF1, ITGB8, KCTD21, KIAA1217, KSR1, LIN28A, LRIG1, MAPK14, MCM9, NSD3, OTUD4, PACSIN2, PALS1, PAPOLG, PCDHAC1, PPM1G, PPP3R1, PTCHD1, PTGIR, PURA, RHOV, RTL3, SETD1A, SETD3, SH3BGRL2, SKIDA1, SOCS4, SOX5, SRRM4, SYNGAP1, TENT4B, TIA1, TMSB4X, TRAF3, TRERF1, TRIM2, TTYH3, WDFY3, ZBTB4, ZHX1, ZNF148, ZNF831

Column: pone.0079886.s007.xlsx-Upregulated_miRNAs-Unnamed_85
Caption: **Data S7**  List of predicted targets of differentially regulated miRNAs using miRecords and Targetscan software. (XLSX)  Click here for additional data file
Genes (64): ADAM10, ANK3, AQP4, ARID4B, BIRC6, BMF, BMP2, CBFA2T3, CDK6, CHP2, COL5A2, CYP27B1, DCTN4, EFCAB14, EFHD2, EPHA7, ESR1, FIGN, FJX1, GATAD2B, GDPD5, GPC6, HNRNPU, KLHL6, KLK12, LRP12, LRRC8D, MED12L, NAPB, NFIA, NHS, NKX3-2, NSG2, PCDH10, PCDHA13, PPIP5K2, PRDM10, PRDM2, PSD3, PSME4, PTBP2, PTGIS, RAB10, RAB11FIP4, RAB7A, RARG, SCARB2, SGK1, SLC2A4RG, SMAD7, SP1, SPRY4, SYN2, SYT7, TMED5, TRIB1, TXLNB, UIMC1, WNT3, ZFPM2, ZIC5, ZNF777, ZNF805, ZSWIM8

Column: pone.0079886.s007.xlsx-Upregulated_miRNAs-Unnamed_86
Caption: **Data S7**  List of predicted targets of differentially regulated miRNAs using miRecords and Targetscan software. (XLSX)  Click here for additional data file
Genes (64): ACVR1, ADAMTSL3, ADD3, ADGRL3, ADO, AGFG1, AHCYL1, ANKRD52, ARFGAP2, ASXL2, ATL2, ATP2B1, BMI1, BTBD7, CCDC88A, CLVS2, CPA4, CPEB2, DLL1, EDA, EGR3, FBXO11, FCRL4, FOXP2, GATA6, GREM1, GTPBP2, HOXC11, IGF2BP2, ITGB3, KDM5C, KIAA0513, LDB1, LOXL3, LRRTM4, MITF, NECTIN2, OAF, OSBPL3, PAPOLA, PCDHA12, PHF20, RAB1A, RALGPS1, RASD1, REXO2, RGL1, RHNO1, RMDN1, SACS, SEMA3F, SKP1, SLC24A4, SLC35B2, SLC4A5, SMAD3, SMOC2, SSH2, SYT1, TAB3, TLN2, TMED5, TNRC6A, VASH2

Column: pone.0079886.s007.xlsx-Upregulated_miRNAs-Unnamed_87
Caption: **Data S7**  List of predicted targets of differentially regulated miRNAs using miRecords and Targetscan software. (XLSX)  Click here for additional data file
Genes (64): ACTRT3, AMD1, ANKRD27, ARFGAP2, ARHGAP24, ATL2, B3GALT2, CCDC85C, CDKN2A, CDV3, CERCAM, COL4A4, CPD, CREBZF, DCX, EIF2A, ELAVL2, EPHA8, FXR2, GDAP1L1, GGNBP2, HERC2, HNRNPU, HTR4, KBTBD2, KCND3, KLF13, KSR2, LBR, LCOR, LMO1, LRP8, LTN1, MAFB, MASTL, MYO5A, PAN3, PCDHA11, PLA2G15, PLA2G3, RAB5B, RBMS3, RFX1, RPA1, SCAI, SERP1, SIDT1, SLC1A2, SLCO2A1, SLITRK4, SNX27, SUCO, TAF12, TGIF1, TMCC2, TMEM131L, TMEM260, TP53INP1, TUT4, UNK, YWHAG, ZNF423, ZNF785, ZNFX1

Column: pone.0079886.s007.xlsx-Upregulated_miRNAs-Unnamed_88
Caption: **Data S7**  List of predicted targets of differentially regulated miRNAs using miRecords and Targetscan software. (XLSX)  Click here for additional data file
Genes (62): ADAT2, ARHGEF9, ARID4B, ARRDC4, ATG13, B3GNT2, BACH2, BBOF1, BCL11B, BNC2, C1orf21, CCDC117, CERCAM, CLCN6, CNTN4, COL19A1, CPD, CPEB1, DDX19A, DDX52, DLX3, ENOPH1, FNDC3A, GPHB5, HBP1, HIC2, HYCC2, IL22RA1, ITPR1, KCMF1, KIF26B, KL, MAP3K9, MAPRE1, MDGA2, NCBP3, NEK6, NLK, NSD2, PACSIN1, PCDHA10, PDK2, PGAP1, PKNOX2, PURB, RAB5C, RBM17, REPS2, RGS7BP, RTL6, SLC39A11, TAOK3, TFAP2B, TLK1, TMEM127, TNFRSF21, TNRC6A, TPM3, WNT5A, ZBTB10, ZBTB47, ZNF704

Column: pone.0079886.s007.xlsx-Upregulated_miRNAs-Unnamed_89
Caption: **Data S7**  List of predicted targets of differentially regulated miRNAs using miRecords and Targetscan software. (XLSX)  Click here for additional data file
Genes (60): ADD3, ADGRL2, ARL3, ATP11C, ATP2C1, B4GALT1, CAB39, CCNT2, CDC37L1, CELF1, CPEB2, CRISP1, CRY2, CYYR1, DLG4, DLGAP2, ECRG4, EIF5, ELOVL4, ESR1, EXOC7, FGD6, HECTD4, HMGB3, JADE2, JAKMIP2, KLHL20, LRCH2, MASTL, MBD5, MEF2C, MEMO1, MITF, NIPBL, NPEPL1, OR2H1, PCDHA8, PCGF5, PIK3R1, PLEKHO1, PPIP5K2, PURB, QTMAN, RASGEF1A, RFX1, RHOA, RLF, SHROOM4, SIM2, SLC16A2, SLC22A5, SOX4, STK33, STOML3, TFRC, TLL1, TRIM13, TRPS1, WDR37, YWHAG

Column: pone.0079886.s007.xlsx-Upregulated_miRNAs-Unnamed_90
Caption: **Data S7**  List of predicted targets of differentially regulated miRNAs using miRecords and Targetscan software. (XLSX)  Click here for additional data file
Genes (62): ABCC5, ADM, AREL1, ARID5B, ARMC1, ARRDC3, ATP2B2, BCL11B, BMPR1A, BTBD10, BTRC, C6orf120, CCDC141, CCDC97, CPA4, CPM, DCLRE1B, DOCK9, DPYSL2, DSCAM, EIF4B, FAM20B, G3BP2, GGA3, GPX7, HAS2, HLF, KIF21B, KPNA3, LASP1, MAP2K4, MAP3K11, MAP7D1, MAZ, MEMO1, MKRN1, MTMR4, MYO18A, OGA, PCDHA5, PCDHA7, POM121, POMT2, PPP1R8, RAB1A, RAD23B, RFX4, RGS16, RLIM, SC5D, SH3KBP1, SP100, SPEN, SYT4, TEAD1, TP53INP1, TXNL4B, VPS26B, VPS4B, WDR82, WNK3, ZNF25

Column: pone.0079886.s007.xlsx-Upregulated_miRNAs-Unnamed_91
Caption: **Data S7**  List of predicted targets of differentially regulated miRNAs using miRecords and Targetscan software. (XLSX)  Click here for additional data file
Genes (60): ABTB3, ACAP2, AFG1L, AGFG1, ANKFY1, ATP1B3, ATRX, BCL2L2, BRWD1, C4orf17, CAMK2G, CCDC88A, CDK17, CDK18, CFL1, CNOT7, CPEB3, CRY2, DACH1, EFHD2, EFNB3, ELFN2, FAM53C, FBN2, INHBB, ITCH, KIAA1191, KLC2, KLF4, KLHL2, MARK4, MBD6, MMAB, MOCS1, MTAP, NCOA2, NEXMIF, NKAPD1, NLGN1, NUAK2, OGT, PAFAH1B1, PCDHA1, PCDHA4, PCDHA6, PDGFRA, PLPPR2, PPP1R16B, RGS7BP, RNF43, SGK1, SLC16A1, SLC24A3, SSH2, TMEM127, WASHC4, YTHDF3, ZFHX3, ZNF480, ZRANB1

Column: pone.0079886.s007.xlsx-Upregulated_miRNAs-Unnamed_92
Caption: **Data S7**  List of predicted targets of differentially regulated miRNAs using miRecords and Targetscan software. (XLSX)  Click here for additional data file
Genes (60): ATG5, ATG9A, AZIN1, BCL11A, BTG1, C5orf24, CAPZA1, CBL, CCDC28A, CTDSPL2, DHX15, DLL1, EHF, FBN1, FNBP1, FUT8, GATAD2A, GPX7, HTR4, ITK, KATNBL1, KIF21A, KMT2A, LAPTM4A, LDLRAD2, MAP3K20, MAT2B, MED12L, MTPN, MYO10, NCBP1, NHS, NR2C2, PAFAH1B2, PCBD2, PCDHA3, PCDHA5, PDE5A, PRKAR2A, PTGR3, RANBP2, RGL1, RIC8B, RICTOR, RNF38, RTN4IP1, SBK1, SIRT1, SLC36A1, SLC4A4, SPRY4, SPRYD4, TCF19, TSPAN14, UBE2E2, UBE2Q2, UBR3, ZBTB33, ZIC1, ZNF740

Column: pone.0079886.s007.xlsx-Upregulated_miRNAs-Unnamed_93
Caption: **Data S7**  List of predicted targets of differentially regulated miRNAs using miRecords and Targetscan software. (XLSX)  Click here for additional data file
Genes (61): ABR, ANO3, ATF7IP, AUH, BAIAP2, BHLHE41, CACNB4, CALM2, CASKIN1, CCSER2, CNOT3, CRIPTO, CTNS, DLG2, DUSP16, EGR2, ENKUR, EPAS1, EPB41L1, F11R, FKBP1A, FOXO4, FRYL, GNPTAB, HOXC8, IGSF3, KCTD9, KIF23, KMT5B, LDLR, LDLRAD3, LUC7L2, MAP3K3, MCRS1, MNMIP1, MPZ, MYC, NCKAP5, NPEPL1, NRIP3, PARPBP, PCDHA2, PCDHA4, PPARGC1A, RAB10, RIOX2, RNF38, SCRT2, SEC14L1, SLC9A5, SLC9A6, SOX11, SOX12, STK38, SYT10, TNKS2, TRPS1, VASH1, ZDHHC23, ZFAND3, ZNF644

Column: pone.0079886.s007.xlsx-Upregulated_miRNAs-Unnamed_94
Caption: **Data S7**  List of predicted targets of differentially regulated miRNAs using miRecords and Targetscan software. (XLSX)  Click here for additional data file
Genes (61): AGO1, AKAP11, ARF4, ATP6V1B2, BAGE3, BASP1, CALM1, CBX6, CDK6, CEP44, CFAP263, CHD9, CPA4, CYP19A1, DDHD1, EIF4G2, EPN3, EVA1A, FNDC3B, FUZ, GAL3ST3, GPX7, HS6ST2, ITPR1, KIF23, LEMD3, LHX6, LIMD2, MAN1A2, MFF, MMD2, MNT, MRPL43, MRPS6, NAB1, NAP1L5, NAV2, NLK, NSF, PCDHA10, PCDHA12, PCDHA3, PYM1, RAP1GAP, RELCH, RIMS3, SDHAF2, SERP1, SMG1, SOX9, STAC2, SUCO, TBL1XR1, TRAK2, TSC1, TUSC2, VAMP3, VSNL1, WNK3, ZC3H4, ZMAT2

Column: pone.0079886.s007.xlsx-Upregulated_miRNAs-Unnamed_95
Caption: **Data S7**  List of predicted targets of differentially regulated miRNAs using miRecords and Targetscan software. (XLSX)  Click here for additional data file
Genes (61): ARB2A, ATRX, B4GALT1, BACH1, CACNA1E, CACNA2D2, CAMSAP1, CCDC24, CDH22, CDYL, CHD9, CLCF1, COX14, E2F7, FOXK2, FOXO3, FOXO4, GABRB3, HAPSTR1, HMGXB4, JAKMIP2, KCMF1, KIF3B, KMT5A, KPNA4, LIMK1, LIMK2, LIN28A, LRP11, LRRC8A, LRRN1, NAMPT, NFE2L1, NR2C2, PAFAH1B1, PAK1, PCDHA10, PCDHA2, PHF5A, PLA2G3, PPP1R16B, RASL11B, RNF138, RTL6, SET, SOX12, SPATA2, SPMIP8, TMEM161B, TP53INP1, TRIOBP, UHRF2, USH1G, USP9X, VASH1, WDR45B, XIAP, ZBTB18, ZEB1, ZFPM2, ZNF609

Column: pone.0079886.s007.xlsx-Upregulated_miRNAs-Unnamed_96
Caption: **Data S7**  List of predicted targets of differentially regulated miRNAs using miRecords and Targetscan software. (XLSX)  Click here for additional data file
Genes (61): ADAMTS3, AKAP11, ANKS1B, ANXA7, AREL1, ARHGEF3, ATXN7L3B, BIRC6, BLTP3A, CD55, CHMP2B, CHSY1, CHUK, CNOT6L, CYLC2, CYP46A1, DDX42, DLGAP2, DROSHA, ELOVL4, ERLIN2, FAM76A, FAR1, FBXL5, GAS2, IQSEC2, KIF5A, LMO3, LSM12, METTL9, MIEF1, MITF, MYCBP, NAP1L5, NECTIN2, NFYC, NOTCH1, NR5A1, NRF1, NSD2, OTUD4, PAK6, PAPOLA, PAPPA, PCDHA1, PCDHA6, PDE4B, PDE5A, PRDM2, PRRC2B, RAB40C, RETREG2, RUNX1T1, SH3PXD2A, SLC17A7, SLCO3A1, SSH1, STAT3, STUM, TMEM192, WBP11

Column: pone.0079886.s007.xlsx-Upregulated_miRNAs-Unnamed_97
Caption: **Data S7**  List of predicted targets of differentially regulated miRNAs using miRecords and Targetscan software. (XLSX)  Click here for additional data file
Genes (59): AFF2, AGO1, ATRN, BSN, BTG1, CADPS, CEP350, CLIP4, CPEB1, CPEB2, CRY2, CTDSPL2, DAGLA, DENND6A, EPB41L1, EVI5L, FGF9, FKTN, FNDC3A, GJB3, GNPTAB, GPLD1, HAPSTR1, HHIP, KPNA1, LGR4, MAFK, MAGT1, MBNL1, MECP2, MGAT4A, NLK, NME7, NR2C2, NSD2, OAZ2, PCDHA8, PCDHAC2, PCIF1, PEDS1, PGM2L1, PIGF, POGZ, PPARA, PPM1F, RIMS4, RNF128, RSBN1L, SDC4, SLC25A44, SMARCD1, SORCS1, SPATA2, STAG1, TLL1, TMOD2, UBE2G1, WASHC4, WDFY3

Column: pone.0079886.s007.xlsx-Upregulated_miRNAs-Unnamed_98
Caption: **Data S7**  List of predicted targets of differentially regulated miRNAs using miRecords and Targetscan software. (XLSX)  Click here for additional data file
Genes (59): ALG9, ANK3, ATG14, ATP1A2, B3GALT2, BLOC1S6, BMPR2, BTBD3, CALCRL, CCNT2, CDC14B, CEACAM6, CEP97, CLIC5, DCLK2, DCLRE1B, DDX3Y, EPG5, FAM204A, FBXO33, FHL2, GLIS1, GRIA4, GSK3B, ILRUN, JOSD1, KIF21A, LATS2, MAP3K2, MECP2, MGAT5B, MIER3, MNT, NPAS4, NSD2, OGA, PABPN1, PCDH17, PGBD5, PHF13, PKD1, PLXND1, PPIB, PPP2R2A, PRX, RAB11FIP2, RIMKLB, RNF138, SLC18A1, SLC8A1, SOCS5, SPON1, STRADB, SUSD4, TLNRD1, TRIM33, TRIM36, WDR47, ZCCHC24

Column: pone.0079886.s007.xlsx-Upregulated_miRNAs-Unnamed_99
Caption: **Data S7**  List of predicted targets of differentially regulated miRNAs using miRecords and Targetscan software. (XLSX)  Click here for additional data file
Genes (61): ADGRA2, ANKRD11, BAGE3, CACNA1C, CADM1, CAMK2N2, CAPZB, CHD7, COL3A1, CRIM1, DCPH1, DCUN1D3, DDX3X, ESS2, FAM219A, GHITM, GLS, GRAMD2B, HBP1, HECW1, HNF4G, IGSF6, KCTD11, KDM5C, KIF23, LCOR, LSM12, LUZP1, MAT2B, MCFD2, MTMR14, MTMR4, NACC2, NRGN, OTUD4, PAPPA, PCDHA2, PGBD5, PHF8, PHTF2, PLEKHA6, PPP3CA, PRKD3, PTEN, PTP4A2, PTPRF, RETREG2, SP2, SPOPL, SUN2, SYDE1, SYT6, TAF11, TMED7, TNFRSF1B, TOR1B, TRPV6, WTAP, ZFAND4, ZFX, ZNF385A

Column: pone.0079886.s007.xlsx-Upregulated_miRNAs-Unnamed_100
Caption: **Data S7**  List of predicted targets of differentially regulated miRNAs using miRecords and Targetscan software. (XLSX)  Click here for additional data file
Genes (60): ABTB2, ARID5B, B4GALT5, BEGAIN, BNC2, BTBD3, CAMK2G, CAMK2N1, CAMKV, CD47, CLIP4, CNTNAP2, CPD, CTNNB1, DCBLD2, DCX, DMWD, DNAJA4, DPP3, EBF3, EFNB2, ESRRG, FBXW11, FHL2, FRS2, GABRA4, GNAI2, GTF2E1, HNRNPK, IL6R, KIF23, KLRD1, LPP, MCL1, MS4A4A, MYBBP1A, NIPA1, NKAIN2, NRIP1, PAX2, PHF23, PIP4P2, PLA2G15, PPP1CB, PRRX1, PTPN9, RELCH, RSBN1, SEMA4C, SH3BP4, SHANK2, SLC38A12, SPATA2, SPNS2, SPPL3, SV2A, TBPL1, TEAD1, ZC3H3, ZFAND6

Column: pone.0079886.s007.xlsx-Upregulated_miRNAs-Unnamed_101
Caption: **Data S7**  List of predicted targets of differentially regulated miRNAs using miRecords and Targetscan software. (XLSX)  Click here for additional data file
Genes (61): ADD3, ADGRL3, AHCTF1, ARPP21, ASAP1, BKGD, C2CD5, CAPN1, CEP350, CGGBP1, CHKB, CORO1C, CTTNBP2, DIP2C, DOCK1, DPYSL5, DVL2, ELOVL6, EPB41L1, FBXL12, FHIP2B, G6PC2, GPD1, GRM7, HPGD, HTR2A, IL1RAPL1, IRF2, KCNH8, KIF5A, LDLRAD4, MADD, MAPRE1, MED12L, MYCBP, MYLK, NAV3, PCDHA3, PDAP1, PDCD10, PHLPP2, PIM2, PTPRM, RGMA, RNF144B, SEMA4G, SI, SLC12A2, SLC8A2, SOX5, SPRY4, TCF12, TIMM8A, TLCD3A, TMEM158, TMEM184B, TNKS2, WDTC1, WWP2, ZHX3, ZNF25

Column: pone.0079886.s007.xlsx-Upregulated_miRNAs-Unnamed_102
Caption: **Data S7**  List of predicted targets of differentially regulated miRNAs using miRecords and Targetscan software. (XLSX)  Click here for additional data file
Genes (61): ABCB9, ADCY2, APOA5, B4GALT1, BAMBI, BCL6, BNIP5, CHIC1, CHST12, CILK1, CSNK1G3, DCTN4, DCUN1D4, DDI2, DHX9, ELL2, EMSY, EPC2, ERC2, ESRRG, FBXO46, FBXO8, FUT4, GAN, HECTD2, HMGB3, IQSEC2, KAT7, KCMF1, KCNJ2, KPNA1, LRP1B, LRRN3, MAP2K4, MBNL1, MEX3D, MIEF1, NDRG2, NDST1, NR3C1, PCDHA4, PELI3, PLAGL2, PNKD, PPP2R3A, RAB1A, RCN2, RIPK1, RTKN2, SMAP1, SRGAP2, STX5, TIA1, TMEM242, TNRC6A, TSC22D2, UBE2Z, USP45, VEZF1, XPO1, ZBTB47

Column: pone.0079886.s007.xlsx-Upregulated_miRNAs-Unnamed_103
Caption: **Data S7**  List of predicted targets of differentially regulated miRNAs using miRecords and Targetscan software. (XLSX)  Click here for additional data file
Genes (60): ANXA7, ATG4A, BLMH, CAMK2N2, CD274, CHSY1, CNOT6L, CRIM1, CRTC3, DBT, DCX, DDX19A, DDX6, DYNC2H1, EPC2, ESRRG, ETS1, EZH2, FAM120C, FAM91A1, IER5L, KHDRBS2, KPNA4, LRFN1, MAPK7, MDGA2, NEUROG1, NFIB, OGA, OSBPL3, OTUD4, PIM2, PLA2G15, PLCB1, PLCXD3, PLOD2, PLXNB1, PTPRO, RAB35, RARB, RGL1, RGMA, RPL41, SEC24C, SIRAL2, SLC35E4, SMURF1, SOX11, SP1, SPRY4, SSH1, STX12, SYP, TMEM117, TMEM198, TNRC6A, TOX, TRAPPC3, YTHDF2, ZFP91

Column: pone.0079886.s007.xlsx-Upregulated_miRNAs-Unnamed_104
Caption: **Data S7**  List of predicted targets of differentially regulated miRNAs using miRecords and Targetscan software. (XLSX)  Click here for additional data file
Genes (59): ABHD13, ACAP2, ATG16L1, BEND3, BMF, CASP3, CCDC88A, CLIC5, CPEB1, CPEB4, CSRNP3, DCBLD2, DDX19B, EBF3, FAM78A, FGF9, FIGN, FKBP1A, FOS, FRMD6, FZD3, ITK, KBTBD2, KLHL28, LATS2, LHX6, LRP6, LTN1, MBNL1, MCF2L, METTL8, MIEF1, MORF4L1, MYT1L, NRGN, NXT2, OSGIN2, PAN3, PCDHA10, PCNP, PLAGL2, PMP2, POGZ, PPP3R1, QKI, RABIF, RCVRN, RNF2, SERF2, SEZ6, SLIT3, SNX2, SOCS6, TAFA1, TBC1D24, TNS3, UBE2B, VPS26A, VPS52

Column: pone.0079886.s007.xlsx-Upregulated_miRNAs-Unnamed_105
Caption: **Data S7**  List of predicted targets of differentially regulated miRNAs using miRecords and Targetscan software. (XLSX)  Click here for additional data file
Genes (56): AFTPH, BEX4, BTRC, CCL22, CDV3, CEP95, CNOT7, CREBRF, DLG2, DLG3, DLX6, EPS15, FAM13C, FMR1, FNIP1, GORASP2, GULP1, KCNK10, KHDRBS1, KPNB1, LCOR, LIMD2, MRAP2, MTMR3, MTMR4, MYO1D, NDST3, NREP, NRXN3, NSD2, NUFIP2, PCDH17, PHF2, POU3F1, PRR3, PRRT3, PTCH1, PTGS2, QKI, RAB10, RAD1, SLC7A6, SP4, SRSF2, SSH1, TEAD1, TPM4, TPRG1, TRIM8, TRPM7, UBE2W, UBP1, UBR5, ZMYM6, ZNF618, ZNF644

Column: pone.0079886.s007.xlsx-Upregulated_miRNAs-Unnamed_106
Caption: **Data S7**  List of predicted targets of differentially regulated miRNAs using miRecords and Targetscan software. (XLSX)  Click here for additional data file
Genes (59): ACTR5, APBB2, ATXN7L3, AWAT2, CACFD1, CCNI, CNR1, CREBL2, DCUN1D1, DMTF1, DNAJB9, EIF2AK2, FBXO11, FMR1, FOXP1, FXR2, GJA1, GTPBP10, INSIG1, INSR, IRX5, KIAA1549L, KLHL18, KSR1, LMTK2, LRP1B, MCL1, MIEF1, MTSS1, MYCN, NFIX, NUFIP2, NXT2, PANK1, PDK4, PHF13, POLR3H, PPP1R3A, PPP2R5B, PTPN9, RABGEF1, REEP3, REPS2, RHPN2, SEC24A, SLC38A12, SPATS2L, SRSF8, SSH2, STAC2, STRADB, TMEM185A, TRPM7, VPS26B, WDR26, YOD1, YWHAQ, ZBTB7A, ZNF607

Column: pone.0079886.s007.xlsx-Upregulated_miRNAs-Unnamed_107
Caption: **Data S7**  List of predicted targets of differentially regulated miRNAs using miRecords and Targetscan software. (XLSX)  Click here for additional data file
Genes (58): ADGRL3, AGO4, ATXN1, AVIL, BCL11A, BLOC1S2, BSN, CCNT2, CD47, CDV3, CHD7, DHX57, DLEU7, EPHB3, ESRRG, FAM222A, FZD5, GABRB3, GALNT7, GAS2L1, GK5, GRHL1, HDDC2, HOXD10, IQCC, ITPR1, JMJD1C, MAT2A, MED12L, MINDY2, MTMR3, MYBL1, MYH9, MYO1D, NFYA, ONECUT2, PHF20L1, PIK3R1, PROK2, PRRG3, PSD, QKI, RAB22A, SERPINF2, SLC22A15, SLC35E4, SREK1, SRSF6, ST8SIA2, STX17, SUMF1, TARDBP, TRPC4AP, UBE2Q2, UNC13A, WDR48, ZFPM2, ZIC5

Column: pone.0079886.s007.xlsx-Upregulated_miRNAs-Unnamed_108
Caption: **Data S7**  List of predicted targets of differentially regulated miRNAs using miRecords and Targetscan software. (XLSX)  Click here for additional data file
Genes (59): ADAMTS6, AHR, ALPK3, BAG1, BOD1L1, CAND1, CCNE1, CPD, CSMD3, CTDSPL2, DIAPH2, FEM1C, GAN, GBP1, GLCCI1, GMCL1, GPBP1, HDLBP, HIF1A, HYCC2, IGF2BP3, IPO9, KANSL2, KLHL2, KMT2A, KPNA3, LRP1B, LRP6, MCTS1, MET, MYH9, MYT1L, NFYC, NT5DC3, PDCL, PLEKHG6, POGLUT3, PPARA, PPARGC1A, PSKH1, PTER, PTGFR, RAB43, RAD51B, REEP6, RNF111, SEC24C, SEMA4C, SLMAP, SMPDL3B, SNCA, STK24, SUCLG2, TENT4B, TNRC6B, UBE2W, YOD1, ZFP91, ZMIZ1

Column: pone.0079886.s007.xlsx-Upregulated_miRNAs-Unnamed_109
Caption: **Data S7**  List of predicted targets of differentially regulated miRNAs using miRecords and Targetscan software. (XLSX)  Click here for additional data file
Genes (59): ASAP1, ATP2B1, BRPF1, CHEK1, CSMD3, DAAM1, DCBLD2, DDX3X, DLST, EGLN3, ETNK2, G0S2, GABPA, GNAI3, GPX3, GTF2H1, HLF, HNRNPA3, KCNA4, KCND2, KCNK1, KDM6A, KLF12, LRRC55, MAB21L2, MIDEAS, N4BP1, NCKAP5, NICN1, NKRF, NR3C2, NSD3, OXSR1, PBXIP1, PIGM, PKP4, PLCB4, PTPN5, RAB10, RAB22A, RANBP9, REEP1, RNPEPL1, RTN4, SCN3B, SENP5, SKA3, SLC41A1, SNTB2, SPIN1, TCF7L1, TSLIG3A, TTYH2, UBE2G1, VAMP2, YTHDF3, ZNF148, ZNF24, ZNF800

Column: pone.0079886.s007.xlsx-Upregulated_miRNAs-Unnamed_110
Caption: **Data S7**  List of predicted targets of differentially regulated miRNAs using miRecords and Targetscan software. (XLSX)  Click here for additional data file
Genes (58): AADACL4, ADAM10, ADGRB3, AGFG2, ALDOA, ARHGAP24, ARID1B, ASAP1, CD164L2, CHRNA5, CLDN8, CNTFR, CSF1, CSNK1D, DGKQ, DMD, EPHA8, FAM133B, FANCD2, FERMT2, FTH1, GORASP2, GREM2, GTPBP2, HIF1A, HMGA2, IER5L, IGF2BP1, INTS14, KDM3A, KIT, KPNA3, LRP1B, MBNL1, NAIF1, NAPEPLD, NCALD, NDEL1, NFIB, NR4A2, OSBPL8, PPP1R16B, PRR15, QKI, RAP1B, RAPGEF5, RBFOX2, RGS2, RHOV, SOX6, TM9SF4, TMCC1, TYRO3, USP47, VAV1, WNT5B, YY1, ZMYND11

Column: pone.0079886.s007.xlsx-Upregulated_miRNAs-Unnamed_111
Caption: **Data S7**  List of predicted targets of differentially regulated miRNAs using miRecords and Targetscan software. (XLSX)  Click here for additional data file
Genes (59): ADAT2, ADCY2, AFF2, AKIRIN1, ALDOA, ATRX, CCNE1, CHST10, CLCN3, CXCL12, DLL1, DOCK4, EDA, EIF4A2, FBXO21, FGF9, GNG3, HDAC4, HIPK3, HOXC5, HYCC2, IFNAR1, JAZF1, KIAA0232, KIAA1217, LGR4, MAP2, MBNL2, MED26, MMP14, NAA30, NCEH1, NEDD9, NEFL, NEUROD1, NUP35, NUP58, PDE5A, PODN, PRKCB, PTGFRN, PTK2, RARA, RAVER2, REV3L, RNF44, SLC12A5, SUMF1, SYBU, TIA1, TMEM260, U2SURP, UBE2D1, VTI1A, XKR8, YOD1, ZEB2, ZNF385A, ZNF445

Column: pone.0079886.s007.xlsx-Upregulated_miRNAs-Unnamed_112
Caption: **Data S7**  List of predicted targets of differentially regulated miRNAs using miRecords and Targetscan software. (XLSX)  Click here for additional data file
Genes (56): AEBP2, ALG10B, ANK3, ATP2B2, CALCR, CASR, CD59, CNNM3, DLEU7, EIF3J, ETNK2, ETV6, HNRNPA1, IPO5, KDM3A, KLHL14, LCN6, MAP2K4, MAX, MED9, MEF2D, MICOS10, MIER1, MUC17, NAPEPLD, NCOA3, NF1, NPAS3, OTUB2, PAG1, PHF13, PPP1R12A, PRDM16, RAB6B, RAVER1, RIMS4, S100PBP, SCHIP1, SCN1B, SEMA4C, SLC12A2, SMYD5, STAG2, STC1, STXBP5L, TRIB2, TTLL12, UBE2G1, UBE2Q2, USF3, VANGL1, XPO5, YOD1, YWHAG, ZBTB34, ZNF236

Column: pone.0079886.s007.xlsx-Upregulated_miRNAs-Unnamed_113
Caption: **Data S7**  List of predicted targets of differentially regulated miRNAs using miRecords and Targetscan software. (XLSX)  Click here for additional data file
Genes (58): AARS1, ACSL1, APBB2, ARHGAP12, ARID4B, BAHD1, C1orf21, CAPN5, CDC37L1, DNAJC27, ELK1, ETNK2, EYA4, FAM135A, FAM222B, FNDC3A, FOS, GATAD2B, HLCS, HOXA1, IQCJ-SCHIP1, ITPKB, KITLG, KLHL13, MAP2, MBD5, MEF2C, MIDEAS, MIER3, MTMR4, NFAT5, NPAS2, NXT2, ONECUT2, ORMDL3, OTUD5, PALS1, PDGFRA, PIP4P2, RAB6B, RAB8B, RARG, RELCH, RND1, SCN2B, SOCS4, SOX11, SYNJ2BP, TGFBR1, TMEM47, TRPC3, UNC5D, YTHDF3, ZCCHC17, ZFAND5, ZMYM4, ZNF704, ZNF706

Column: pone.0079886.s007.xlsx-Upregulated_miRNAs-Unnamed_114
Caption: **Data S7**  List of predicted targets of differentially regulated miRNAs using miRecords and Targetscan software. (XLSX)  Click here for additional data file
Genes (53): ACVR2A, AFF2, APLNR, ARID2, BCL2L11, CALCRL, CAMK2G, CNIH2, COL11A1, CRCP, CREBRF, DPH3, EPB41L4B, G0S2, GDAP2, GPD2, HLF, KRAS, LCOR, LRP5, MAF, MLLT11, MLLT6, MTSS1, NDST1, NFIA, NIPA1, NPAS2, PDSS2, PID1, PIM1, PLAGL2, PLEKHG6, PPARA, REEP3, RHOA, SBF2, SCD, SCRT1, SEMA4G, SLC35H1, SLC38A4, SLU7, SMOC2, SOX4, SP8, SSH1, STK35, TEAD1, THRB, VOPP1, XYLT2, ZNF652

Column: pone.0079886.s007.xlsx-Upregulated_miRNAs-Unnamed_115
Caption: **Data S7**  List of predicted targets of differentially regulated miRNAs using miRecords and Targetscan software. (XLSX)  Click here for additional data file
Genes (57): ADAMTS18, AFTPH, ANKRD54, ARID3B, CAP1, CCSAP, CEP120, CPLX2, CXCL3, DIRAS2, DLG2, DNAJB12, DTD2, E2F7, EDA, EIF4H, ETV1, EXOC5, FAM43A, G3BP2, GALNT1, GBA2, GIGYF1, GK, IL1A, KLHL2, LEP, LHX2, MAGI2, MARK4, MEF2C, MIEF1, MRPS25, MYB, NIN, NKTR, NOL4L, NPLOC4, NSF, PCGF5, PDHX, PPARGC1B, PPP1R9B, PTH, RBM25, RHOV, RIMS2, RNF11, S1PR1, SCN4A, SCUBE3, SIRAL2, SMPD3, TBL1XR1, TMEM65, ZNF25, ZNRF1

Column: pone.0079886.s007.xlsx-Upregulated_miRNAs-Unnamed_116
Caption: **Data S7**  List of predicted targets of differentially regulated miRNAs using miRecords and Targetscan software. (XLSX)  Click here for additional data file
Genes (55): APLP2, ARL4C, B4GALNT1, BTBD7, BTG2, CEP350, COL10A1, CTNND2, DCX, DHX15, FABP3, FIGN, GABRB2, GABRR1, GALNT2, GFUS, GIPR, GLS, GPM6A, GSKIP, IKZF4, ITGA3, LONP2, MATN3, MTMR4, MYBL1, NBEA, NECTIN1, NEFH, NOTCH2, NOVA1, NR2C2, NXPH1, PHC1, PPP1R21, RND1, RSPO4, RTL6, SEMA4G, SENP5, SF3A3, SFMBT1, SLC9A2, SORCS3, SPTSSB, SRSF5, TAB3, TAOK2, TMEM33, TP53INP1, TSNAX, UBR3, VANGL1, ZNF395, ZNF512B

Column: pone.0079886.s007.xlsx-Upregulated_miRNAs-Unnamed_117
Caption: **Data S7**  List of predicted targets of differentially regulated miRNAs using miRecords and Targetscan software. (XLSX)  Click here for additional data file
Genes (58): ACSL4, ADAP2, AFF4, BAHD1, BLTP3A, BTBD7, C1orf198, CASR, CBX1, CCNT2, CCSER2, CDCA4, CELF2, COL14A1, DOCK6, EHHADH, ETNK1, FIGN, FURIN, GIGYF1, GPR158, GPR3, GRK6, HNRNPA3, KAT6A, LAMC1, LMO3, LRCH2, LRP2, MBNL1, N4BP1, NCF2, NIPSNAP2, NOVA1, NR4A3, ORC3, ORMDL3, PCK1, PITPNM2, PLCD4, PURB, RAD9A, RIPOR2, ROCK1, RPL34, RYBP, SH3RF1, SRSF1, ST3GAL3, STX17, TENT5A, TIMM22, TJP1, TRAM2, UBE2L3, YTHDF3, ZFPM2, ZNF521
